Gene lists read by software from the paper's tables and supplementary files (Rummagene). Names were converted to human gene symbols, whatever the organism studied; row order is not kept.

Genes (7): CHAC1, TGFBR3, ADAR, RAD9A, TMPRSS2, BMPR2, RXRA
Column: main.nxml--Target_gene
Caption: pathway like Wnt and EGFR.19 Some SARS-CoV-2 encoded-miRs affect human genes are listed in **Table 1**  List of selected SARS-CoV-2-encoded miRs target host genep53BMPR2CHAC1RAD9ATMPRSS2TGFBR3MYH9 and ITGB5TNF-αADARRXRA

Paper: PMC7772998
